Paper: PMC3945913 (part 1 of 4)
Gene lists read by software from the paper's tables and supplementary files (Rummagene). Names were converted to human gene symbols, whatever the organism studied; row order is not kept.

Column: supp_M113.032953_mcp.M113.032953-2.xlsx-Table_S2-Unnamed_4
Caption: Supplemental Data
Genes (2472): HERC2, GNB4, ZC3H4, PRPS1, SLC25A19, AK3, SRP14, CTSD, SAR1A, KRT1, RAF1, HTT, DCK, FLII, CS, OAS3, DDX46, TMA7, VPS37B, ZW10, PDE12, LNPEP, BCLAF1, RELA, YES1, GIPC1, CD44, SERPINB8, XPOT, PPCS, ABCC1, RPS6KA1, CD9, ATP4A, AKR7A2, ERCC6L, KIF5C, HERC1, PPM1G, RABL3, KTN1, NDUFAF2, EHD1, PNPLA7, RAC3, PPP6R3, EIF4A2, PLOD3, STAT1, GHITM, NAP1L1, RTN3, HNRNPR, REEP6, DBI, KDELR1, GLOD4, WAPL, NANS, BUD31, MGST3, ITGB1, PRKAG1, CAPZA1, PEA15, UBL5, CALU, ARHGDIB, EPPK1, HINT2, KIF1A, MRPL4, RFC5, LLGL1, RSU1, PTP4A2, ATP5F1A, TIMM8B, SPTBN2, FOXRED1, EDEM1, PRSS3, XRCC5, VPS4B, ZNF608, CAB39, ERO1A, NDUFA9, ACTN1, TAGLN2, UBE4A, MAPK1, HNRNPU, PRKACB, LRRFIP1, TNPO3, PLCB3, DOCK7, NAA10, SELENOT, SSBP1, GOLT1B, EPB41L3, NIT2, ACACA, ACAT1, IDH1, G6PD, PRDX2, SEC24D, PSMA4, COPS4, RPL12, RPL36, CTBP1, GCN1, RPS6KA3, AP3B1, TUBA1A, FHOD1, GCC2, NIBAN2, TMEM70, GPS1, NPM1, PGK1, PCBP1, ALDH16A1, RAB13, CDK13, HEXB, BRIX1, SMC1A, U2SURP, EP300, ESYT1, ARHGAP18, ETFB, ITGAV, RPL8, PNPT1, RPIA, EEA1, MTA1, OXSR1, NAT10, RAB4B, NUDT3, TKT, AQR, ASCC3, MRPS28, RAB8A, SEC61B, PGK2, RANGAP1, GOT2, ALDH4A1, EXOC2, ATP2B1, TMPO, BZW2, SLC4A2, SLC2A1, REEP5, SRPRA, HARS1, MYL6B, LAMTOR2, PCBP2, HUWE1, PAFAH1B2, SEC11C, PRPH, ACSL3, TIMM13, RPS29, CEP250, SRXN1, EEF1A2, ANP32A, UFD1, RPRD2, PFN2, CDIPT, BRK1, BIN2, SF3A1, ELOVL5, NUP54, MYH13, ATAD3B, RPL26, HSDL2, PPP2R2A, ERLIN1, TMEM41B, TOMM20, RAC1, DCTPP1, CPT2, GMFG, RPL30, MSRA, RBM4, SFN, PPP2R2D, CISD2, SH3BP1, HSP90B1, NAMPT, KRT78, PSMC5, DNMT1, KDM1A, HGH1, ABCA13, GGCT, YKT6, TOR1AIP2, RABGAP1L, TTN, MYH11, PTCD1, DNAH12, GALK1, DOCK8, VBP1, TOP2A, DNAJA1, PUS7, ZRANB2, KRT84, EXOSC9, FUS, UACA, LPCAT1, RHEB, CAPZB, TAX1BP3, TEX264, DSTN, DCXR, CCT8, ATP6V1G1, CPNE1, LAMP2, IPO9, ALDH7A1, DCTN2, RACK1, DAD1, RPLP0, COPB1, MIX23, ABCD3, UQCC1, VIRMA, PDHA1, GSR, GSS, SMS, CNN3, ATP1A1, KIF4A, SUMO1, MYO1C, CDK20, SLC16A1, LAMP1, EMC4, PICALM, TBCD, CSTF1, SNRPA, SH3BGRL3, CAPN1, SFPQ, RPL6, EIF5B, SF3A3, UAP1L1, CAND2, LRRC47, LMNA, USP5, ARID4B, COPS3, NDUFB5, HKDC1, RALA, CCT6A, RPL5, PSMD2, TRIM28, RAB4A, HSPE1, PCBD1, MRPS24, TXNL1, TSR1, RPL19, EIF5A, C1QBP, CLPX, PSMB1, CNPY2, GRSF1, USP10, RAB22A, BCCIP, IPO5, ILK, UAP1, HCFC1, RAP2B, GNPDA1, MRPS16, XPNPEP1, RPL3L, WARS1, DHRS7B, TRNT1, AP3D1, SH3GL1, NTMT1, MRPL39, ATP6V1B2, TPP2, BAG6, KIF21A, PGP, PPIF, CLCN7, CAD, NDUFAF3, HK1, KRT37, MDH1, ROCK1, IARS1, SEC24B, SKP1, ATP5F1D, DDX1, KRT72, EIF4G3, TRAPPC3, ARPC3, MYO9B, RTN4, GNAS, FAM3C, ATP1A2, UBA3, MTA2, LETM1, GRIN1, RPL18, NACA, ATP6V1E1, RBMXL3, HNRNPD, ATP2A3, TRIM33, MAGEB3, COX5B, LYRM7, FASN, RPL35, DBNL, P4HB, TUBG1, APRT, CTPS2, TMEM33, SGTA, ALDH3A2, EEF1D, POLR1B, SMARCC1, CHCHD2, MRTO4, EIF2B4, EIF5, AGO2, NDUFA13, PAK2, LARS1, UBXN1, MRS2, ANXA11, CSE1L, MRPL11, SLC38A1, NUP188, HDGF, HCCS, EIF4G2, HEBP2, ALG1, PTPN1, PHF5A, KRT9, TRRAP, GNAI3, NDUFAB1, UBE2S, ATXN2L, TXNDC12, RAP2C, CPSF6, BCAP29, ARL6IP1, CUL1, UTRN, STMN1, MRPL3, FASTKD4, CCDC47, TBL2, GART, PSMB9, BABAM1, NDUFB10, PSMA5, SMARCA2, PSMF1, AP2A2, ACADS, KPNA4, SLC25A3, PNPLA8, SART1, UGGT1, PDCD5, ATP5PO, MRPS17, VPS35, BST2, CLIP1, POR, GNA12, GIGYF2, PAFAH1B3, VAPB, PTDSS1, ATAD3A, TPM1, STUB1, EIF2S1, NIPSNAP2, BID, EML4, FAM162A, CNIH4, NIPSNAP3A, GLG1, COA8, SCRIB, EEF1G, MRPL48, CBR3, ACADM, INPP5D, COL28A1, RRP12, TBC1D15, UQCRC1, RMDN3, HEBP1, CAPG, LSM8, MMUT, GATD3, KRT15, ALDH18A1, PPP6C, SYNGR2, TMEM245, CELF4, KIF5B, RPS3, DDX23, KPNB1, RUVBL2, VAPA, DHCR24, IDE, RPL3, HSD17B4, HEATR1, MRPL12, NDUFV2, RDX, MAN2A1, CUL4A, ARPC2, PRMT1, CLASP2, RFC2, PSMB6, TUBB3, GSN, REXO2, TMED5, SNX6, CHD5, HNRNPUL2, PLCH1, SLC25A32, LAP3, RPL13A, ERG28, ESD, ETFA, MRPL9, PGD, PFDN4, DRAP1, RPL31, ATP6V1D, YBX1, AP2M1, QSOX2, MPST, TWF2, RBM28, BUB3, SEC23A, BAZ1A, COPZ1, FANCI, PPP1CA, RPS15A, BCAP31, MRPL58, CTNNA1, MRPL47, SF3B3, MCM3, PPIL3, TECR, UBE2A, ALDH3B1, THRA, DAP3, TRABD, CPSF1, DNM3, TNPO2, SRP54, HDLBP, RAB8B, CCT2, RAB17, LASP1, GMFB, COA4, PSMD5, NDUFB8, NCBP2, CNP, SEC62, MRPL22, NUP85, ANLN, PGM2, RPS17, ATP12A, NOP10, AHCYL1, FGFR3, SACK1H, PRPF6, H1-4, NEFH, DCPH1, GOLGA2, MOCS2, AP1S1, DNAJC13, HMGB3, GTF2A2, RPLP2, ADSL, PSMD6, DDX50, RTRAF, RPL24, NAPRT, PABPC3, NUDCD1, UQCRH, RRM2, MCTS1, DCTN3, RPL22, AK5, PKN2, CSK, LACTB2, KRT19, GFUS, FKBP5, GSTO1, KRT36, UBE2D3, PPP2CB, DLD, TIMM23, ANK2, CYB5R1, GNPNAT1, CNN2, ABHD10, RPS9, DDT, SEC63, FYN, GNS, PSMD7, POLR2B, MSH6, EIF3B, RBBP4, NONO, SEC31A, ACAA1, RAP1GDS1, TRAM1, RPL34, SDR39U1, HNRNPA2B1, LCK, CHD4, UNC79, THOC2, MCMBP, GEMIN4, GOLPH3L, PSMG2, SCP2, FUBP3, ABCB7, TM9SF1, PRKDC, PPP2CA, MTHFD2, LMAN2, CDV3, CSNK2A1, RANBP1, NAGK, PHKA1, SNX5, HPRT1, GFPT1, TRAP1, IPO8, PRPF4, CYP51A1, RTCB, ATP5MK, EIF3F, FLOT2, ZC3H15, PLCG2, TCOF1, GNL1, RPL7A, KIF1C, FAT3, PBK, NSUN2, AK2, LRRC8A, CCT3, STK24, PSMC4, EIF3H, ACAA2, GPD2, H2AC6, TBCB, EIF3A, KPNA3, TIMM17B, RPL10A, SAE1, ACTA2, PSMC1, NQO1, SUB1, MEMO1, ACTR2, GLS, CTPS1, DNPH1, NTPCR, CDC42BPB, FUBP1, ALDOB, AARS1, TUT4, MYH9, RAPGEF1, RPL28, PGAM5, CLIP2, PDCD6, CLIC1, GFM1, MAP2K3, KRT73, SRP19, RPL23A, FDPS, KNTC1, CAND1, IGF2BP2, CD59, AHCY, ISOC2, REM1, NUDT1, MRPL42, PLAA, HECTD1, BSG, ITGB5, PYCR1, DIAPH1, PPFIBP1, FAF2, TBC1D13, RAB11A, PSME1, ATP13A1, HMOX1, TMEM165, SAMHD1, SRI, CDC42, GLRX5, CUTA, RPL36AL, MAP2K2, ALYREF, ACOT13, SEC61A1, PFKL, SCPEP1, SAFB2, NARS1, MRRF, SUPT16H, ARF4, RNPEP, ME2, PES1, VDAC1, SCD, TBCE, SLC25A11, MYO6, ADK, ILF2, SERPINB6, FIS1, NT5DC2, RAP1A, UTP20, MMGT1, CSDE1, VPS26A, STX4, LGALS3, ATP5F1C, ARPC5, PFKP, EBNA1BP2, TUBA1C, NDUFC2, H2AZ2, ABCF2, CISD1, PREB, GRB2, TRIM32, CDC37, S100A13, EIF2AK2, SRP68, MTSS1, IFT25, TXNRD1, HSPA5, ACBD3, DNM2, RRBP1, CA2, TRAF2, MAPRE1, MOV10, GOLGA3, ASPDH, EIF4A1, STAU1, GLTP, VARS1, MRPS35, MRPL41, NEDD8, ADSS2, FTL, ARAP3, NOP2, NME2, PITPNA, PA2G4, KRT20, MTHFD1L, SMC4, RAB25, RCN1, GAR1, RAD23B, PDS5A, NUDCD2, RPS14, GNB1, BRAT1, RMDN1, SEC16A, ATM, PHGDH, SLC25A5, PYGB, DSP, VMA21, TPD52, LSM2, RPA2, KIF20B, U2AF1, PITPNB, GTF3C1, ABCB8, NUP214, MCCC2, UBA2, COX5A, COX7A2, B2M, OGDH, TPM4, NDUFB9, SCAMP3, SLC16A3, DOCK6, NOP9, SDCBP, LARP1, DDB1, PSMC3, H1-8, EIF3E, HSPA9, OSTF1, RPL10, EIF2S3, ILF3, HMGA1, KRT31, CDC73, PSMB5, PROX1, MRPS15, AP1G1, PNPO, ETF1, CD81, SRSF4, SUPT6H, PSMC2, SLC1A5, GNAL, CPD, DDX18, MLEC, HLA-C, PLCG1, HNRNPF, ABCE1, CSTB, SELENON, KRT7, ALDOA, FBL, UFC1, XPO4, AP2S1, KRT77, BTF3, ABCA1, UBA6, USP14, IMPDH2, HSD17B10, TM9SF3, MYO7A, PSAT1, ARHGAP29, SARS2, VPS13C, BIRC6, NDUFA2, PRSS2, WDR1, PPP2R1A, NDUFS1, SF3A2, SSB, RNF125, ANAPC7, DCPS, ACTL6A, GUF1, PRDX3, UBR4, EMC6, YARS2, MMS19, FGFR4, CYBC1, CYC1, CUL4B, FRY, VPS25, MRPS14, CAST, ZC3H13, COX6C, DNAH6, SPAG9, CTSZ, DIABLO, COPG2, DNAJA2, SMC3, TACC3, ISG15, RAD23A, FKBP4, TBC1D9B, TLN1, STIP1, DHFR, DHX38, TWF1, DST, NDUFA3, THNSL1, ARFGEF1, SNRPD3, CPSF2, OR1B1, PREP, ABHD11, TIPRL, UBE3C, RPS11, CCAR2, GCDH, SLC4A7, UGGT2, NDUFB6, ACLY, EIF3I, KRT6A, XRCC6, DLST, DDX3X, LARS2, PSMG1, SHROOM3, FAM120A, TCEA1, SPRYD4, RHOG, PSMD1, ATP6V1E2, PFDN1, DNM1L, STAT6, LYPLA1, RO60, COPS8, ATP1B3, CCAR1, EARS2, DIS3, DENR, EIF1, PCYOX1, MED23, G3BP1, CORO1C, RAB5A, IPO4, EEF1A1, YTHDF3, CIAPIN1, SCAMP2, IMPA1, PPP1R10, IVD, NCKAP1, GOLGA7, TFAM, RMND1, MRPL43, SNX3, TMEM205, TMEM214, AFG2A, LUC7L3, NASP, MRPL23, MDH2, CAP1, KRT71, NUP155, PPFIA1, ZNF207, SURF4, DECR1, EZR, SEC22B, YARS1, SERPINB1, DUT, VASP, BBX, RUFY1, SFXN1, YTHDF1, HADHA, POTEF, TIMCC, SUCLG2, ARFGEF2, ECI1, PAFAH1B1, AK1, BANF1, KRT35, ANXA4, GAK, LRRC59, XPO7, TARS3, PFDN5, PGM1, NXF1, OPA1, MT-CO2, H2AC21, DPYSL2, RPS21, UNC93B1, HTATIP2, PGLS, GAA, CSRP1, HLA-B, POLR2A, HNRNPH3, NLN, ABCF3, PPA2, COPS5, SDF2L1, HSPB1, ACACB, MYO1G, NDUFA8, GCLM, PTPN11, FLOT1, SLC25A4, ATPAF2, BROX, RBM26, PSMA1, PPA1, RETSAT, EMD, EEF1B2, TLR9, NIT1, DHX8, ALDH1L2, SRC, CAPRIN1, SAFB, ATP1A4, RBMX, EIF3D, PSME3, RNF40, TOMM6, FKBP2, RNF213, PCM1, IER3IP1, MTCH2, TAP1, AIFM1, EEF1E1, AP2A1, RAB1A, AHNAK, DPM1, PFN1, NUP107, NEK9, PAEP, SLC4A1AP, ARHGDIA, PI4KA, XRN2, UCHL3, HNRNPCL1, PTGR1, TIGAR, CCDC25, CHCHD3, HEATR3, FYCO1, IQGAP3, AASDHPPT, RAB6A, CHMP4B, TRAPPC4, RNF20, HSD17B12, RPL37A, PRPSAP2, DDX5, ANXA7, ARF5, PDXK, LDHB, DNAJC2, TOP1, USP7, HSPA4, RPS23, ATP1A3, EMC2, MYCBP, SRSF3, PTGES3, PPP1CB, AP1B1, CIAO2A, MOB4, GUK1, TUBB6, EIF4G1, KHSRP, USP24, HNRNPK, FBXO22, GNAZ, IP6K2, RAB18, ALDH1B1, LSM4, DNAJB1, FKBP1A, TPP1, DDX54, GSTM1, INF2, NME3, CLTA, MRPL24, DCAF1, ARMC10, EDC4, PHB2, PSMA3, HK2, TSN, TNPO1, TIMM50, PTBP1, YWHAE, TFRC, VPS28, SND1, H4C7, SCARB2, RPN1, FTSJ3, COPE, AFG3L2, COPG1, TIMM21, HMGCL, KHDRBS1, COPS6, POLDIP2, CTSA, HSPA4L, SRSF5, ATP5F1E, PEBP1, TRIP6, ALB, MRPS22, IFITM2, RPL11, BLTP1, CYRIB, CPNE3, PLOD1, NAXE, GTF3C4, MOGS, CORO1A, H2BC1, HSPA14, KRT80, TPM2, SYTL5, PCMT1, MSN, PSMB7, PITHD1, SCAF8, PBDC1, GNA13, ZC3HAV1, NDUFA5, RAB5C, ACO2, PYCR3, ATP5F1B, SQSTM1, UCK2, SSR3, TIMM8A, STXBP3, ALDOC, GSTP1, RDH11, SLIRP, TUBB2A, ENO1, CSNK2A2, HSPBP1, PDHB, UBE2O, CDK4, MTO1, MRI1, TUBB, SF3B6, GRPEL1, MYO5A, CDK12, NDUFS5, FGFR1, EXOSC6, HACD2, FKBP8, MAD2L1, RPLP1, F5, SEC11A, RAC2, PABPC1L, NSRP1, TMF1, OTUB1, CYB5R3, NUP62, ATL3, DNAJC7, RAP1B, PARP1, FARSB, ATL2, WDHD1, MTREX, CORO7, DCTN1, SBDS, IFI16, CELF1, RPS16, CNOT1, RALB, OGA, ARL3, HNRNPA0, TSFM, HAUS6, AARS2, RPS15, COPS7A, NDUFV1, ARHGEF2, OGFR, AKR1A1, YTHDF2, IDH3A, RPS3A, ASAH1, HM13, BAG2, PARP4, PTBP3, PCK2, ATP5MG, PRRC2B, PURA, HYPK, RAB11B, TOR1A, EIF3G, GORASP2, CDK17, GGH, TOMM40, NFKB1, MRPL46, TCERG1, RPL38, RPL26L1, PSMD8, AGPS, PSME2, MARCKS, MRPS25, RANBP2, LTA4H, USP47, SYNE1, KPNA1, CUL3, POLR2H, TXNDC17, MRPL44, PDCD6IP, TUBB4B, LEMD3, HNRNPLL, RBM8A, SLC25A10, GMPS, ACTR3, CLPP, MGST1, CCT7, STX3, PLXNC1, RCC2, PEPD, H2BC21, NLRX1, COPB2, TARS1, VWA8, EIF3M, MRPL16, TIMMDC1, KIF18B, SNX2, GLUD1, OSBP, ECPAS, YWHAZ, ERLIN2, ZYX, DDX6, RBM25, RBM39, PEX1, MAGOHB, HYOU1, HMGCS1, PRKAR2A, PCYT1A, THUMPD1, CMTM3, VKORC1L1, APEX1, CD63, MCM3AP, SRPRB, RAD50, ENY2, KRAS, EHD4, PRPF31, H1-0, QDPR, OPLAH, HSP90AB1, ACP1, MACF1, FUNDC2, RAB2A, NUDT2, NRDC, DDOST, LDHA, CUL2, SMCHD1, IGF2R, TPD52L2, CDK2, HSPA2, POLE, SF1, CLINT1, UCHL5, GNL3, TPT1, PRMT5, RNH1, HMGB2, SRRM1, UBR5, MSH2, UBE3A, CDKN2AIP, GFAP, DCUN1D5, TBCA, COPS2, OGT, NUP93, XPO1, CNOT12, HSD17B11, BCL10, GRIPAP1, PITRM1, ATP5PF, VMP1, KRT4, SARNP, SYNE3, GOLPH3, TOMM5, CLIC2, ANP32B, AGL, PSPC1, PDCD10, SRP72, USO1, NCLN, PEX11B, RPS20, MRPS27, NDUFB11, UBA7, DHX9, PTPA, LSM6, BAX, TPR, GLIPR2, TMED10, UQCRB, HDHD3, PSMD3, PSAP, UBAP2L, STX7, CROCC, PSMA2, LRPPRC, MESD, EEF2, MCM2, PPIC, BLM, ATP5ME, GAPDH, ITGA5, TARS2, NCAPD3, SNRPD2, MANF, SSR4, WDR77, ATP6V1A, HMOX2, NAA16, ARHGAP1, AP2B1, MRPL1, ITPR3, ZNF638, HSPA8, IARS2, VCP, HNRNPM, HADH, QNG1, CRYZ, RAB14, HSPD1, RIC8A, BCKDK, RALGAPA2, CTBP2, NUMA1, PGRMC2, RPS2, CLTC, ACOX3, EIF4E, FGFR2, ATP2A2, PPT1, SERBP1, HIBADH, PAICS, TSLIG3B, TRIP12, UBXN4, RAB5B, ATP6V1C1, COXFA4, FARSA, TACO1, MCM7, NDUFA7, RPL35A, SNX1, PSMA7, RAD21, PSIP1, NMT1, KPNA6, PGRMC1, NHP2, HMGB1, PMPCA, GLRX3, RHOC, ACAD8, MYCBP2, MPDU1, GLE1, MRPL53, EMC7, MDN1, CIRBP, ANP32E, SH3BGRL, MAP1S, DPM3, GNG12, SEC23IP, PTCD3, H2BC14, ACAT2, COTL1, YWHAH, RPS13, ATP5PB, TUT7, GLRX, PTRH2, HDAC1, SYNE2, MYBBP1A, COPA, ELAC2, TFB2M, NOP58, EXOSC2, HNRNPAB, KRT38, GPAA1, MRPS18B, PYCR2, CFL1, POLR2L, TPI1, PPP6R1, RPS5, PLS1, RAB10, TUBA4A, PYGM, ATP5PD, DCTD, AP1M1, SEC24C, PCLO, SSR1, MIA3, COX20, IMMT, HDAC2, DHX15, PPIB, RARS1, SPCS3, LUC7L, UPP1, SRSF2, ASMTL, RAB35, USP15, UQCC2, COX4I1, H2BC13, GID8, MRPL14, RPL13, NAA15, ATP6V0C, PSMA6, DYNLL2, HNRNPUL1, LGALS1, SLC25A24, PHKA2, NUCLEOLIN, PEDS1-UBE2V1, OSTC, MRPS10, KRT13, COL6A3, NCAPG, TOLLIP, SCAMP1, ARCN1, EXOSC10, SQOR, STRBP, RIDA, DOP1B, HNRNPH2, H1-3, CLPTM1, RPRD1B, KRT27, GGT1, RPL15, SCO2, MRPS26, WASHC4, SMARCA4, MYG1, ARPC1A, DHCR7, CYBA, ABHD14B, KRT17, RPS6KA6, ACOT9, ACAD9, EFTUD2, CACYBP, CD151, TBC1D4, RPL27A, FLNA, UQCRFS1, NAA25, BLVRA, TELO2, TCP1, NUP153, TPM3, ELOVL1, RHOT2, APMAP, DARS1, RAB7A, PLIN3, ARHGEF1, NES, RPS7, SF3B2, FH, PPIH, SCAF4, MRPL18, DBN1, MAP2K1, PRP4K, KANK4, UGDH, RAB3D, KRT75, PCNP, NDUFS2, DNAJC8, STAT3, ECH1, PSMD12, ROMO1, MCM5, CTSC, KRT24, NDUFS8, FKBP11, COX7C, MBOAT7, POP1, ANXA6, PSMD14, RPL14, NIPSNAP1, SLC25A12, GRHPR, EIF1AY, SIGMAR1, TXNRD2, AIP, MCM4, PPP1R7, LONP1, SBNO1, RFC4, FKBP15, CCDC88A, NCSTN, RBM3, FAHD1, EPRS1, MRPS21, HTATSF1, RPL9, LCP1, EMC8, ACO1, DPP3, SLC25A13, CDK18, TXLNG, RTF1, DERL1, SAR1B, EMC1, LYPLAL1, DIDO1, BOP1, SPR, FAU, DAZAP1, NAP1L4, CKAP5, STOML2, OBSCN, NUP88, VPS29, NDUFS7, CAPNS1, AHSA1, PNN, PHB1, ARPC1B, TOR1AIP1, HARS2, MVP, SOD1, LIG1, BAHCC1, SRSF6, VDAC2, MATR3, DHRS7, PKM, RPL32, DHX29, EIF3J, PAXX, DHX16, RPS24, SF3B1, VCPIP1, NUTF2, ST13, UBQLN4, SNRNP200, PDIA3, RPRD1A, EIF2B1, EFHD2, PPP1CC, SMARCA5, GEMIN5, FAH, SNX9, EVL, LSM12, ACTR3B, SRRM2, KRT79, PKLR, SLC35E1, STAG2, PAPSS1, GYS1, SYMPK, SERPINB10, XPO5, FAF1, S100A16, SUCLA2, KMT2C, FNDC3B, TAP2, RRAS, SP100, DRG1, COMT, TMED2, LYN, KIF1B, ADRM1, SRSF7, RABL6, KRT23, SNAP23, KRT28, SNRPB, KATNAL2, TOP2B, EIF2AK4, MTDH, DARS2, EIF4B, ACTN4, MTX2, ATIC, CCT4, CTSL, SNRPB2, MRPS34, SACM1L, H1-2, IPO11, SLC25A43, PDIA4, SAMM50, DDX24, SNX12, MOB1A, NHLRC2, DYNC2H1, GTPBP4, NCBP1, GTF3C5, SRSF8, DDX47, MYO1B, SERPINB9, HSD17B7, U2AF2, EXOSC7, SLC25A6, NBAS, LRRCC1, TUFM, KRT3, GSPT1, NOLC1, IQGAP2, AGK, PRDX1, IQGAP1, CAMK2B, LMF2, CIAO2B, AKAP1, DYNC1LI1, HNRNPH1, PABPC1, ARL8B, FNDC3A, PPP3R1, SYNCRIP, PRPS2, GOSR1, MOSPD2, POLR2C, AP3S1, MAP4, ABCF1, EMG1, PRDX5, EIF4A3, C8orf82, PYGL, WASHC5, USP4, ATOX1, NQO2, RUFY3, SOD2, PSMD13, TRIM25, CFL2, SORD, SLC25A22, LAMTOR3, HPCAL1, NUP210, CYRIA, RTN1, TMEM126A, CBR1, HINT1, RAB1B, PUF60, GDI2, GLO1, RAB3B, YWHAQ, PACSIN2, ARL1, NDUFS3, MRPL27, ERP44, GAPVD1, MTHFD1, GTF3C3, DYNLRB2, HNRNPA3, CMIP, RABGAP1, CYCS, EIF3L, SLC27A4, ANP32D, C2CD2, NELFCD, ERH, RPL7, APEH, MRPL19, CYB5B, TXLNA, CHORDC1, PMPCB, IMPDH1, BTAF1, ERBIN, PPIL1, ACADVL, PDAP1, NUDT21, PDIA6, PMM2, RASA3, SMARCC2, ACOT2, NDUFA12, DCUN1D1, DNAJC11, HDHD5, CDK9, LMNB2, MYH10, RAB2B, KRT10, GOT1, CBFB, SNU13, RPS28, RPS12, UMPS, RPL7L1, MRPL21, PUS1, THOP1, VKORC1, PPP4C, PFAS, NUP133, MAGT1, POLD1, TJP1, NELFB, RUVBL1, POLR3A, EPB41L2, GNAQ, KARS1, TST, RER1, NUP205, UBE4B, PPP1R12A, ASPH, TMEM167A, GPI, CAT, USP9X, RALYL, KRR1, CEBPZ, SFXN3, PABPC4, ELOB, NOP56, TRIP10, KRT5, SUPT5H, PRDX6, MRPL10, SLC39A14, S100A6, USP19, GNA11, TRAPPC8, ITGAD, PSMB2, TM9SF2, HNRNPC, SPRY4, KRT14, RSL1D1, FSCN1, RANBP6, OXCT1, BZW1, SPTBN1, PPIE, SEC13, RRM2B, PRPF40A, POLR1C, LAMTOR1, CANX, TRIP11, NUDC, TARDBP, TEX15, LRBA, POLR1A, NDUFB1, SRSF1, KDELR2, CNDP2, TMX1, VDAC3, NAPA, SNRPD1, SUGT1, KRT76, ANXA1, RPL27, HACD3, CCT5, BNIP1, CARM1, MRPS2, RPS4X, PSME4, ZC3HC1, TMEM109, MAT2B, GDI1, TMOD3, UBE2I, H2AX, ENO2, ILKAP, CYFIP1, RPA1, FEN1, CD68, PLPBP, SMC2, ANXA5, SNRPG, GNB2, RPS6, IRGQ, URB1, PSMB4, DYNC1I2, BYSL, CTTN, ETHE1, MICOS10, PFKM, UBE2K, BRI3BP, RPS25, STT3A, TOMM22, SEC61A2, SNRPE, PRKAR1A, UGP2, DDRGK1, TMED9, HLA-G, HSP90AA1, SCFD1, PURB, DNAJC3, PDS5B, NIPBL, FDX1, PRRC2C, IDI1, SUMO3, DDAH1, PI4K2A, NRAS, EIF6, PTGES2, CORO1B, KRT26, RPS10, RPS19, GNAI2, NAV3, EIF2A, PRRC2A, MAN2B1, INSR, SUCLG1, MAT2A, SDHB, CBL, KDM3B, HMX3, MRPS23, ARF1, NPEPPS, ERAP1, OCIAD2, YWHAB, HADHB, RCC1, H1-10, RPL18A, VCL, PPAT, UBE2V2, UFL1, TMED7, PSMD4, TMCO1, DYNC1H1, CLPB, CPNE2, IPO7, FAR1, MAPK3, DYNLL1, NSDHL, TP53BP1, HNRNPL, CAPN2, IDH3G, MRPL17, CBX1, WNK2, S100A11, PTK2, SSRP1, EIF3K, PMVK, RAB31, ACOT7, GNPAT, UROD, SWAP70, AIMP1, NUP98, PIN1, NPC1, UBE2M, ECHS1, PPP2R1B, PSMG3, SRRT, TOMM34, SET, COA3, ARHGEF28, ADH5, CKAP4, GBE1, FGR, UQCRQ, KIF11, PPME1, PRPF19, CFAP20, LYPLA2, TSPO, GSTM3, SRM, OCIAD1, GOLGB1, VAT1, GTF2F2, ERP29, H1-5, DEK, MAPK8IP3, DYNLRB1, TMEM43, PSMC6, DDX19A, MTAP, AP3M1, GSTK1, OLA1, CPOX, TLN2, SDHA, OSBPL8, ITPR1, KRT32, BET1, STK10, TSNAX, RECQL, TTLL12, NDUFA10, AP3B2, SH3GLB2, USP39, PFDN2, GOLGA5, ARPC5L, PSMD9, PRKCSH, STAG1, SRSF9, KLC2, RPL23, EWSR1, SLC25A1, PRDX4, TMED4, LEMD2, CALR, FKBP3, ELAVL1, GTF2F1, SKIC8, TYMS, GCLC, SNRPA1, MGST2, OAT, STT3B, TACC1, COX7A2L, PLEC, DKC1, EIF2S2, EXOSC5, RBBP7, NAA50, KRT2, ABCB10, UQCR10, ANXA2, YBX3, PRPF8, CAPZA2, MYOF, SLK, MRPL13, ACTR1A, ANKRD17, KIF5A, HLA-A, CAP2, ACSL4, SH3GLB1, PSMD11, GOLGA4, ATP6V1F, TAF15, PSMB3, JAGN1, CDK5, CC2D1A, CELF2, MICAL1, GANAB, APOO, NUDT5, CTNNBL1, HSPH1, EIF4H, TBL1XR1, FDXR, DDX39A, UBL4A, PLP2, THEM6, USP34, ARL8A, API5, CAMK2D, KRT16, SPTBN4, VPS35L, RPS27L, COX6B1, RPA3, MT1G, SART3, SERPINH1, NPLOC4, AKAP9, ABHD12, MYH14, COLGALT1, DDX17, NAE1, SCARB1, PLK1, TRMT10C, CMPK1, MRPS7, RAN, RHOA, DLAT, RRM1, EFHD1, MRPS18A, IDH3B, UBE2E1, LBR, TALDO1, UNC45A, SNRPF, THRAP3, GTF2I, SNRNP70, ATG7, DHX37, PLXNB2, ACTG1, RPN2, EBP, MRPL49, SLC25A31, TRIR, RAB3GAP2, ITPR2, CHD3, TRMT1, PADI1, ACOX1, ECHDC1, PARK7, H2AC7, CLIC4, NUP160, RRAGA, ROCK2, DHX30, SMARCA1, ARAP1, PRKACA, MARCKSL1, HAT1, PRPF3, ASNS, AKR1E2, TXN, UQCRC2, CENPF, ELOC, ACYP1, GET3, TIMM44, PTPMT1, DDX42, NCAPD2, BDH1, MEPCE, MTOR, WDR26, DDX19B, ACTBL2, MYDGF, TUBB1, HNRNPA1, RPL4, MCM6, UPF1, PPID, GFM2, CTSB, PDCD11, DIMT1, CYFIP2, ARF6, TOMM70, ACSL1, NSF, SPTLC1, DNAJB6, EPHA2, TRMT112, ACTR1B, PLS3, MEF2D, BLK, SERPINA7, EXOSC4, SPTAN1, BAZ1B, ELP1, PCNA, NDUFA6, SPTLC2, HNRNPDL, DDX21, MTFP1, TSG101, RPS8, ISOC1, S100A2, KRT33B, POLR2E, LOC391322, RPSA, WDR5, HSPA1L, GBF1, CDK6, DUSP3, STRAP, BPNT1, GBA1, ALDH9A1, PUM3, ACTC1, RAB21, UBA1, VAMP3, TEX10, PTPN23, YWHAG, LUC7L2, SHMT2, ANAPC1, SEC23B, UBE2N, PNPLA6, ALDH2

Column: supp_M113.032953_mcp.M113.032953-2.xlsx-Table_S3-Unnamed_4
Caption: Supplemental Data
Genes (711): ITPR2, TM9SF4, COL6A1, PARVG, COMT, STK10, CHI3L1, SUN2, STAG2, MTSS1, ITGB5, STX12, KRR1, MRPL41, NAPRT, IGF2R, PTDSS1, STAG1, ITPR1, ACSL4, TYROBP, ITGAL, SLC25A22, VPS45, DECR1, HLA-A, LNPEP, HNRNPH2, SMARCA5, H1-4, RAB4A, RNASET2, RAB29, CDC42, TMT1B, NUCB1, ITGAV, GNAI3, IARS2, TSPO, RAB8B, SQOR, LBR, P3H1, TAGLN2, POLR1B, TRAPPC5, CYRIB, ELOVL1, UBA7, IDH2, COQ8A, SYNE1, GPX4, AKAP8, CD109, RALYL, SLC37A2, TAPBP, MRPL44, LACTB, ACOX3, ATP6V1C1, CORO1A, PRKCD, HADHB, S100A4, NEFL, ITGB2, MACROH2A1, RNH1, HADH, H1-2, DNAJC3, TOR4A, TRIP11, LMNB2, CPNE2, CYBB, H1-10, ERAP1, WDR82, RNPEP, GLS, PPT1, MYO1F, ARF6, RPRD1B, DENND3, DDX39A, LMAN2, PRPF40A, HNRNPA0, RALY, NEFH, HEXA, TMT1A, ITGAX, HIBCH, CYBC1, EFHD2, ETHE1, ARHGAP45, ATP13A3, GFAP, NSDHL, H1-5, HNRNPDL, SEC61A1, MAN2B1, TRA2B, LRRC8A, ACAA1, SLC25A11, HMGCL, GRAMD4, INF2, NUP133, NF1, RTN2, ATL3, SCCPDH, BAK1, GFM1, LMNB1, SLC27A3, CAP2, NME3, FCGRT, FMNL1, UBE2J1, NUDT2, FDFT1, NDUFV1, CDK5RAP3, ALB, HSPH1, SEC22B, ERP44, DPYSL2, HNRNPUL2, ADK, TMX3, DYSF, GLIPR2, TAP2, BRIX1, C5AR1, PGLS, PICALM, CNPY3, MYO6, RMND1, CAB39, HBB, CAMK2D, UBA2, ERMP1, NAGK, NNT, DOCK5, DPYSL3, ABHD16A, ANO6, INA, CTSS, PTGS1, PEX11B, ADAM17, OGDH, RHOT1, ARMC8, RPRD1A, CYFIP1, CPT1A, MAGT1, VPS13C, EMC1, TMEM33, ABHD10, H2BC1, DHRS4, APOOL, GNB2, RHOG, DBT, DERL1, TBL2, PTPN6, AKR1A1, AQR, ATP6V1H, ATP2B3, GPX1, ALCAM, SEC63, VAC14, SAMHD1, CAPG, P4HB, VKORC1L1, SDCBP, ARHGDIB, PLEKHO2, CTSB, PTPRJ, RPL13, CAMK1, CELF2, CAT, TPP1, GMFG, NEFM, GOSR1, H1-0, FMNL3, BSG, LONP1, STXBP2, IQGAP1, AKR1B1, ITGB7, RBMX, DHRS7, LRRC8C, KRT82, IQGAP2, SRPRA, MMP9, EDEM3, HEATR1, CPSF2, RAC2, ILF2, PYGB, IFI30, FAR1, SYNCRIP, NCSTN, UGGT1, TYK2, SRSF7, LAMP1, FABP4, QPRT, MYO18A, NAGA, PLIN2, GNA13, ATP13A1, MNDA, CD14, KCTD12, DOCK8, PLGRKT, CTSC, SLC25A24, HS2ST1, NONO, FMNL2, AP2S1, CYC1, SLC25A32, DNAJB11, EPPK1, TOR1AIP1, DOCK10, GPNMB, CYTH4, RARS2, IKBKG, LGALS9, NUP160, ABHD12, ME2, ETFA, SQLE, ATP1B3, RTN4, TYMP, RAB38, MTCH2, SMARCA4, VAMP7, MAN1B1, MRPL23, CUL4B, GSTZ1, PSAP, UGGT2, FERMT3, MGST3, ARHGAP1, ARL8A, RAB31, WASHC4, MMP14, FLAD1, SEC61A2, H2BC21, SLC25A4, AARS2, NOL6, FAR2, HACL2, GGT1, CDK6, OSTF1, RAB27A, TRMT1L, TLR2, ADAR, SLC25A3, PFKL, CRTAP, ATP2B1, GNAL, PPA2, DLAT, ACADM, LYPLAL1, COLGALT1, ACADVL, KIDINS220, CHID1, NISCH, SLC16A3, HNRNPA3, SKIC3, APOBR, CYBA, GSTK1, ADPGK, MPG, NLN, IBA57, NR3C1, RAB3GAP2, FCER1G, SUCLA2, RPF2, EFR3A, AP2A1, LAPTM5, SLC25A31, CD276, SLC2A1, ITGA5, ZMPSTE24, PPCS, PLEK, TGFB1, RBMXL3, PSMB9, MAP1S, NUMA1, STXBP3, SDF2L1, HNRNPH1, PIGS, MSR1, RENBP, FAF2, ALDH2, PRXL2A, GOLGA2, RBMXL2, DNAJC10, MMAB, NIBAN2, SEL1L, GNAI2, PGRMC2, PARP1, LPL, RTCA, AP1G1, RNF213, NUP210, PLOD1, PLOD3, MICAL1, ALG5, NOP56, SLC33A1, CAP1, SCARB2, KHDRBS1, TOLLIP, SACM1L, AP2M1, MTCH1, NOP58, LAT2, LMAN1, H2AC7, GOLT1B, CSK, TNS3, PCYOX1L, RMDN1, SNRPA1, KYNU, NDUFA9, NOC2L, LYST, CMTM6, NPC2, CTBP1, VIM, UFL1, ARAP3, A2M, SRPRB, H2AC21, ACAA2, PDHB, AGPAT5, NIPSNAP3A, LGALS3, ESYT2, SPN, SYNE3, RO60, SMC1A, SNTB1, UBE4A, DOCK2, KDELR2, ALOX5AP, ILK, TMED4, STK11IP, HNRNPCL1, CTSD, STX7, RUFY1, GBA1, PGM2, PRPH, SUCLG2, STT3B, SMARCA2, NAPA, SLC25A1, GSN, ABCD1, AMPD3, CYB5R3, PPP1CC, IPO7, RASA1, SLC25A5, MCCC1, PYCARD, COL7A1, SAMM50, MYO5A, PCYOX1, ASPH, PLXNB2, ACTR2, MOGS, DNAJC13, TOM1, PDPR, DDOST, ATM, URB2, CD81, DHCR24, ICAM1, OR6T1, CNP, GLG1, EDEM1, GGH, YARS2, CTSZ, LRP1, EHD4, MPC2, CA2, PLAUR, TEX10, ERO1A, TAP1, REEP6, HCLS1, INPP5D, DEGS1, ATP6V0D1, SFXN3, PI4KA, SCAMP2, NDUFS2, HSD17B11, H2AX, UGP2, HSD17B4, AUP1, CD63, CD36, H6PD, WDFY4, CPSF1, SH3BP1, ARPC1A, ACAD9, ANPEP, ILF3, NADK2, ITGA3, ARL8B, RPN1, DAP3, PSMB10, SDR39U1, PSMB8, DDRGK1, CSTF3, ZC3HAV1, STOM, HM13, TOR1A, ACOT8, AP2A2, H2BC13, CDIPT, HNRNPAB, MAN2A1, ACTR3, TRRAP, PDCD11, HEXB, PTPN12, TOP2A, ANXA4, RAP2C, NBAS, BCL2L13, MYO1E, CKAP4, RAB10, MLEC, SLAMF8, DHX9, UQCRC1, RAP2B, SRSF5, ITGAM, HNRNPM, NIPBL, DPP7, DEK, ATPAF2, PIEZO1, PDIA6, RAB4B, PPP1CB, LMNA, NT5DC2, ACOX1, ELAVL1, SLC25A20, LAMP2, SLC75A1, DARS2, MSN, CPT2, HYOU1, GAR1, INTS1, SMAP2, OSTC, STT3A, IVD, MROH1, WASHC5, PDHA1, THOC6, CBX5, RPN2, CMAS, PTPRE, PTBP1, SLC25A40, PDIA5, BRI3BP, LPCAT2, ARPC1B, UNC93B1, INTS3, SLC4A7, ABCD3, ARL6IP5, RMDN3, HNRNPC, EPHX1, QKI, MT-CYB, GAA, IFI16, H2AZ2, NDUFA11, DLST, ACOT2, RAB8A, ACSL1, NIPSNAP2, MYOF, KDELR1, ROCK1, CYRIA, ENG, IDH3G, GNAS, RAD50, DUSP23, HPCAL1, CYB5R1, RAB22A, GNAQ, AK3, KIF20B, NPC1, NUP107, DAZAP1, PTPRC, HNRNPA1, HNRNPA2B1, TMEM43, SNRPB, ANKRD44, NAT10, RAB27B, RAB32, VIRMA, NT5E, ALDH16A1, DENND4B, SNRPA, SRSF1, ARPC2, ITGAD, ASAH1, TOP2B, TECR, H1-3, NSF, PLEC, ERLIN2, MYO1B, HP1BP3, ETFB, PTK2B, CES1, NES, H2BC14, SLC4A10, U2AF2, RP2, CAPZA1, PPIC, ACO2, GNS, PLD3, SLC25A6, AP1B1, AP2B1, UTRN, HNRNPH3, GALNT2, CAPN1, ATP2B4, TRIP12, H4C7, LYN, PDS5B, PPP1CA, FNDC3A, SLC30A7, H2AC6, GNB1, PC, MYO1G, TCIRG1, FGR, PLCG2, RAB5A, NCLN, PML, TMEM126A, PECAM1, CERS2, ESYT1, ERLIN1, RHOC, BCKDHB, DOCK11, VAMP8, PACSIN2, SEC11C, GNPAT, TMX2, THOC2, GLYR1, GPD2, KCNAB2, NCKAP1L, PLCB2

Column: supp_M113.032953_mcp.M113.032953-2.xlsx-Table_S4-Unnamed_4
Caption: Supplemental Data
Genes (514): VPS37B, NUP54, EPHA2, SUPT16H, CCT8, TIGAR, FAM120A, KARS1, PARK7, MCM2, ELP1, KLC2, ARF1, CSDE1, PSMB7, XPNPEP1, UGDH, TRIR, EIF5B, CLIP1, HSPA2, MRI1, ATXN2L, ACACA, ABCE1, SOD1, ENO1, ENO2, RPS21, NUDC, DHFR, COPS8, PPP6R3, TXLNA, UBE2V2, S100A6, GSTO1, TPD52, TXN, TPT1, GAPVD1, PAFAH1B3, BCCIP, UBE2S, CNOT1, NDUFAB1, ANXA1, PPA1, TRMT1, FASTKD4, PBK, SMC2, EIF4H, NDUFB1, TNPO3, MTAP, TRMT112, TSN, COX5B, YWHAE, TSR1, PGM1, DNMT1, PUF60, SET, BAG6, PSMD5, PRRC2B, PTPA, DUT, DBI, GTPBP4, NTPCR, ACACB, FAU, OXCT1, UBR4, USP14, YWHAQ, ABCF1, HECTD1, HDLBP, RNF40, UBL4A, MCM4, RPS28, COX6B1, NUDCD1, PYCR1, PLCB3, SCRIB, IMPDH2, GLRX, TRAF2, THNSL1, MCM6, SMC4, EEF1D, COX7A2, PRDX1, C2CD2, RAD23B, MAP2K3, CAST, UBE2M, GSTP1, ACYP1, YBX1, EIF3L, RPIA, BDH1, SUMO3, CBR1, NUP153, TRIM33, CCT2, LUC7L, S100A16, TRAP1, UCHL3, SUPT6H, SRXN1, MYCBP2, PDCD5, SACK1H, CPNE3, NAP1L4, UBAP2L, HSPB1, ABCA13, BIRC6, PABPC1L, TOMM34, SORD, ACOT7, ELOC, REXO2, PRDX2, EIF4A2, ASNS, GLTP, PLAA, NCAPG, PTPN23, SNRPF, TBC1D4, TXLNG, IARS1, GIPC1, PRPSAP2, RNF20, CNOT12, DYNC1LI1, TXNL1, NAV3, PCBD1, SLK, GSPT1, MMS19, DNAJA1, ALDOA, STIP1, FTL, EIF4B, KIF21A, COPS7A, EIF1AY, NDUFAF2, C1QBP, GHITM, SRRM2, VBP1, TUBB, G3BP1, EIF3E, ISG15, KIF5A, ATOX1, LDHB, ABCF2, DCTPP1, LRBA, UBE2N, YTHDF3, DCTN1, BZW2, XPO7, NTMT1, SPRY4, GEMIN4, HSP90AB1, PFAS, TUBB1, SSRP1, RPL36, CKAP5, SRI, GEMIN5, LARP1, BBX, EML4, ITPR3, SNRPG, GIGYF2, RPS29, NEDD8, STUB1, LARS1, FKBP1A, DBN1, PSMG2, PPAT, PSMB2, MTHFD1, RANBP1, RPS19, MRRF, GBF1, NQO2, HSPA8, RPS10, CDV3, ROMO1, DDX19B, BST2, MAP4, RRM2B, TMF1, TRIM32, POLR2L, SPR, ARHGAP29, RPS15, RRM2, HSPA4, EMD, SPTAN1, CAND1, DDX19A, TPI1, SPAG9, GFPT1, DSTN, HSPD1, EEF1A1, UBE2O, UBE2K, ELAC2, STRAP, PCNA, TUBB4B, USP47, MACF1, DNAJB6, PSMD2, TOMM5, ANLN, HACD3, TCOF1, ALDH18A1, EDC4, GCLM, KIF11, HYPK, PABPC1, CYCS, NUP214, EIF3G, NCAPD2, PROX1, CIAO2B, GCN1, FDX1, PPM1G, EEF2, GOLGA4, NASP, GNL1, EIF4G2, FHOD1, LRRCC1, GYS1, PSAT1, TUBB2A, PPID, OAT, TIMM13, RPL34, CUL2, SLIRP, ALDOC, IMPDH1, EIF3I, SEC61B, CACYBP, HSPA4L, PITPNB, CSE1L, KIF1B, S100A11, SNRPE, TJP1, KIF5B, VCPIP1, PSMB5, COX7C, ECPAS, USP9X, CC2D1A, KPNA1, NME2, CFL2, SERBP1, PDAP1, RAN, PKN2, EEF1E1, HINT1, RIC8A, ARF5, KDM3B, EIF4A1, ARHGEF28, RBM8A, GNG12, CTNNA1, EIF3B, TARS1, PTK2, GMPS, HSPE1, PA2G4, ATP6V1F, ALDH7A1, RANBP2, RPL28, PFKM, PABPC3, DYNC1I2, CCT3, SEC16A, DNAJB1, YWHAZ, POLE, DIS3, PRRC2A, SFN, PRRC2C, YARS1, FUBP1, UBA6, PGRMC1, CTTN, RPL37A, CISD1, STMN1, S100A2, EIF5A, DDX21, NCBP2, MSH2, KIF5C, GPI, UBXN1, TMPO, EPB41L2, TTLL12, TUBB3, MYCBP, ZC3H15, PFN1, DARS1, NAA50, ELOB, HUWE1, ZC3H4, DDAH1, FASN, RANGAP1, NAA15, TWF1, TPD52L2, TRIP6, CHORDC1, POLR2H, MAD2L1, CIAPIN1, RABGAP1, SERPINB6, PFKP, GPS1, AHSA1, PTPN11, PFDN2, RRM1, DNAJC8, YTHDF1, YBX3, IPO4, GTF2F1, SART1, EPRS1, NAMPT, NOLC1, COA4, DNAJC2, LSM8, CUL1, ANKRD17, CSTB, LSM6, FLNA, TUBA4A, SF3B2, DCTD, GNPDA1, PCNP, PSME4, CMPK1, XPO5, FKBP4, TBCA, TRIP10, SUGT1, BLTP1, SMS, HSP90AA1, NOP2, USP24, RIDA, ARF4, SPTBN1, BAG2, OPLAH, NUDT5, RPS14, MSH6, CCT5, NAA10, TUBB6, IDE, UQCRQ, TXNRD1, TMA7, S100A13, WDHD1, SBNO1, SEC23IP, TKT, MOV10, MOCS2, EEF1B2, RBM26, SPTBN2, EIF3A, YWHAG, THEM6, LDHA, PAICS, CAD, UAP1, SUPT5H, PSMF1, GTF2I, BTAF1, PLCG1, YTHDF2, QDPR, UCK2, SRP68, GAPDH, BTF3, GART, HSPA9, AHNAK, NFKB1, UBL5, EIF1, CLINT1, ZYX, FAM162A, DDX46, IPO11, TXNDC17, EIF3D, HSPA1L, SPRYD4, ABCC1, TP53BP1, MT1G, TCEA1, GLRX3, RPS27L, EIF4G1, PSMB6, IPO5, TYMS, PFN2, NPLOC4, MCMBP, AK1, UPF1, HK2, EIF4G3, FKBP5, ATP5F1D, SBDS, GOT1, NUDCD2, HSPA5, FKBP11, NCKAP1, LIG1, CRYZ
